Paper: PMC13608509
Gene lists read by software from the paper's tables and supplementary files (Rummagene). Names were converted to human gene symbols, whatever the organism studied; row order is not kept.

Column: v1.xml-Table_14-Code
Genes (5): AIDA NR5A2 PDZD2 SERPINB1 SI
